Paper: PMC3470785 (part 11 of 18)
Gene lists read by software from the paper's tables and supplementary files (Rummagene). Names were converted to human gene symbols, whatever the organism studied; row order is not kept.

Column: NIHMS377161-supplement-3.pdf-54-RDH5
Genes (38): ANGPTL3, ANKHD1-EIF4EBP3, ARHGAP9, B3GALT6, BCAP31, BDH2, BLMH, C1orf198, CSF2, EIF4A2, EPHA8, EXOC7, FAM3D, FBXO27, GRM2, GUCY1A1, KHDRBS2, LY86, MMP1, MTHFS, MYCN, NEDD4, NOL10, OCLN, PDGFC, PPP1R12C, PRRX2, PSMG2, PTPN20, RHOJ, RIPOR1, RSPH6A, SLC3A1, SPRR4, SQLE, TSC2, UBAC2, VPS28

Column: NIHMS377161-supplement-3.pdf-55-ROPN1L
Genes (35): ACSL6, AP3D1, ASPA, B3GNT5, CSRNP1, CYTH2, DDAH2, DOCK2, ENAH, FANCF, GLB1L, H2AC13, HCFC2, HOXA5, HTR2A, IL23R, IL37, METTL27, MRPL37, ONECUT2, PIKFYVE, PLCB2, PLEKHB1, RNF115, RRM2, RRP12, SCARB1, SLC12A2, TMEM176A, TRMT1, TTC4, UBAC2, ZNF423, ZNF512, ZNF664

Column: NIHMS377161-supplement-3.pdf-56-FGF9
Genes (38): CCDC28B, CHST6, COX7A2L, CPM, CTNNA1, DUSP18, DUSP8, GAS2L1, GTF2F2, HPRT1, MLH1, MPPED1, MTARC1, PCDHB2, PKLR, PLXNB3, PNMA6A, PPME1, PRKCH, PSMC1, PTGR2, RAB39B, SEC62, SERPINE1, SMPDL3A, SOAT1, SULF1, TBL2, TIMM10, TIMM9, TRAF4, TRIM49, UBL7, USP14, ZNF136, ZNF146, ZNF254, ZNF555

Column: NIHMS377161-supplement-3.pdf-57-LSM5
Genes (39): ABCA3, ALG5, AP2S1, ARHGEF9, ASTE1, ATOH8, AUNIP, BPIFB6, C12orf60, C8G, COLGALT2, DIRAS3, FANCF, GPR150, GRM7, HCRTR1, HDC, HNF1B, INPP5B, ISG20, KANSL1, KCNG1, LRP1B, MGMT, MMP9, NEURL1, NFKBIA, PPM1E, PRDM10, RCBTB1, RTP3, SEMG2, SERTAD4, SNRPN, TMOD4, TSGA13, TSSC4, UBC, ZBTB9

Column: NIHMS377161-supplement-3.pdf-58-DCK
Genes (38): ANAPC11, ARHGEF25, CALD1, DOK3, ELL, EPHA1, FAM222A, FBXO38, FRMD8, H2AC15, IMMP2L, IMP3, IQGAP2, LYG2, MGMT, NIBAN1, NLGN3, NLRP14, NR1D1, NTNG1, PCNX2, PIF1, PRF1, PTBP1, SCO1, SFRP1, SLC35D4, SLU7, SMAD5, SMARCD2, ST3GAL3, STK17B, STK4, TOPBP1, ZBTB3, ZNF146, ZNF467, ZNF570

Column: NIHMS377161-supplement-3.pdf-59-HES4
Genes (34): AASDH, ATP6V1A, CDKN2B, CHMP4B, CLDN12, COL8A1, CREBZF, CRYBB3, DR1, GMFG, GOLGA3, HOXB4, IGLL1, KEAP1, MAPK14, MARCO, MED30, NAIF1, PCDH9, PEX5L, PI3, PPM1M, RAB17, RAMP3, RGL3, RRBP1, SFI1, SLC35H1, SPATS1, SRI, SYVN1, ULBP1, VDAC2, ZNF215

Column: NIHMS377161-supplement-3.pdf-60-RPS29
Genes (33): ADD1, AKIRIN2, ATP6V0A4, BCL11B, C19orf18, CBLN4, CCDC60, CD7, CDC25A, CHMP4C, DNM1, DTL, FARSB, IGSF6, INTS5, KRTAP13-2, MAFB, MAFG, MEST, NLK, NUP42, PBOV1, POLE, POLI, RARB, RRBP1, SFSWAP, SPIN1, THAP1, UBQLN2, USP15, VIL1, ZBTB18

Column: NIHMS377161-supplement-3.pdf-61-LRP8
Genes (38): ADAMTS14, ANGPTL4, AQP11, ATP11B, BRD4, BTG3, CARD9, CFAP410, CHFR, CLDN15, COBLL1, CYSLTR1, DBF4B, HPD, HROB, MAGEA12, NCF1, ODAD2, PDLIM3, PKMYT1, PKNOX1, PPP1R3D, RAB42, RBBP8NL, RHOF, SERPIND1, SIRT6, SNX3, ST3GAL1, SYNPO2, TAF2, TCF7L1, TFAP2C, TLR4, TOMM40L, UBE2K, UBE3A, WDR4

Column: NIHMS377161-supplement-3.pdf-62-MGC2463
Genes (39): ADAMTS15, ADAMTS6, AIFM3, ALCAM, C5, CCDC110, CORIN, DERL2, ECH1, EFHC1, ELMO2, FAM186B, FANCD2, ITPR2, JPH2, KRT33B, KRTAP10-8, LOX, MAS1, MBNL3, MT4, NTF3, ORAI2, PIGL, PKN2, POFUT4, RABL2A, RCE1, RPS4X, SEZ6L2, SGK3, SIX1, SLC25A18, SNX15, TERT, TMEM107, ULK1, VPS36, VSTM4

Column: NIHMS377161-supplement-3.pdf-63-STAU2
Genes (39): ABCC6, BCAN, CASP9, CREB5, CYP24A1, DNAAF6, EFEMP2, EPN3, EXT2, FBXO39, FNTA, H4C9, KCNE3, KCNK17, L3MBTL1, MAP2K6, MLNR, MON1B, MRPS28, PIN1, PPP3R2, RAB9A, RASSF5, RPL28, RPS21, SUMO1, SYK, TBC1D3C, TMEM254, TMPRSS2, TRIM45, TTC33, TXK, UNC5A, WDR82, WFDC10A, ZBTB3, ZIC5, ZNF276

Column: NIHMS377161-supplement-3.pdf-64-CCDC65
Genes (36): B9D1, CDC123, CDKN3, CEP83, CSNK1G3, DCC, FBXL5, FXYD3, IL21R, ITM2B, KLHL8, LGMN, LSM11, MAGEA9, MRPS5, NCBP3, NPVF, PAQR4, PPP3CC, PRDX1, PRKCD, PTPN21, QNG1, RAB22A, RB1, RCAN3, SH3TC1, SIAH1, SLC20A2, SNX19, TECR, TFF1, TGFBRAP1, TRMT2A, ZBTB33, ZSCAN12

Column: NIHMS377161-supplement-3.pdf-65-H19
Genes (36): CITED1, CLPX, CSRNP2, CTPS1, DLGAP4, FBXL2, FLNC, FMO4, FOXG1, FUT7, GSTP1, H2BC12, ITPR2, LYPLAL1, MGST2, MREG, MXD3, PCNA, PDE7B, PDGFA, PDK2, PLPP2, PUS3, REEP6, RPH3AL, SDR9C7, SEMA3B, SIM2, SLC35G2, SP2, STON2, TCP11L2, TRAF6, UBE2G2, UBTD1, ZXDA

Column: NIHMS377161-supplement-3.pdf-66-GTF2B
Genes (34): ADGRD1, ANK2, ANKRD13B, ARHGEF16, CCL13, CCND1, CFL1, CNN3, CTDSP2, DCTN5, DCTPP1, DICER1, DNMBP, DPAGT1, EIF3H, EML1, ESR1, FAIM, HOMER1, HSPG2, LRRC17, LRRC75A, MAP4K3, OR1D2, POLR3H, PORCN, RELB, RUNX3, SLC25A5, TARS3, TFDP2, TOR3A, TRAPPC6A, ZNF432

Column: NIHMS377161-supplement-3.pdf-67-DLG4
Genes (35): ACTR6, ARHGAP12, C3orf22, CCND2, COMTD1, FAM13B, GGA2, GGT1, GLMN, GNG4, GPR26, GPR37L1, GUCA1B, HAND2, JAK1, KEL, KRT12, KRT36, KRT9, KRTAP13-1, MAPK8IP2, MYOF, NETO2, NUP160, OPRPN, OSR1, PCBP2, PCDHGC3, RAD51D, RANBP1, RECQL, SLC9A3, SRF, TRPV6, USP15

Column: NIHMS377161-supplement-3.pdf-68-SLC7A2
Genes (35): ACMSD, AKAP10, ANXA13, APOLD1, CADM1, CD274, HINFP, IGF2, ITPA, KANK2, LRRC40, MAGEC3, MGMT, MRPL4, MTMR2, PARPBP, PCOLCE, PDP2, PGLYRP1, PHF6, RAB2B, S100A12, SCML4, SECTM1, SLA, SMARCAD1, SOX9, STRADB, TNNC2, TRIM14, TRIP13, USP20, ZIM2, ZMYND11, ZNF75A

Column: NIHMS377161-supplement-3.pdf-69-LYST
Genes (40): ARG1, ARV1, CALML3, CFAP45, CPA5, CTAGE1, CUX1, DMKN, EXOSC9, FHIT, GCM2, GH2, GJB2, H2AC1, HCN4, HHIPL1, HPS6, IGF2BP3, ISG20L2, ISL2, KIF12, KRAS, MBNL2, METTL25, MMAB, MYCT1, NAGPA, NECTIN2, NEUROD1, NR1I2, NRF1, PAFAH1B2, PLCL1, RBM17, RCAN3, REG1B, RFX1, SOX3, TLL2, WWC1

Column: NIHMS377161-supplement-3.pdf-70-RAB11B
Genes (39): BROX, C5AR1, C6orf62, CCDC80, CHMP1A, CLNS1A, CPE, CST5, DDX4, DEPDC4, DNAJC11, ELOA, EXOSC4, FAM107B, FOXP1, H3C8, HIF3A, HNMT, IL10, LTV1, MAPK1IP1L, MBTD1, MPRIP, MSH6, MSI1, NECAB2, PAPPA, PARP6, RARRES2, REEP1, RLN2, RPRD1A, RPS6KA5, S100P, TBX1, TFCP2L1, TMEM207, TMEM53, VN1R1

Column: NIHMS377161-supplement-3.pdf-71-PDE8A
Genes (36): ANP32E, AP1G2, B4GALT6, CARNMT1, CCL7, CD84, CHODL, CTH, CTSV, ECEL1, FKBPL, GET3, JPH4, LSM8, LSR, MAP1LC3B, MDFI, MEIS2, MGMT, NALCN, NUDT3, PARP4, PFN2, RASAL1, RASL10B, RPS6, SCML4, SMARCD3, SOX17, TEAD4, TMPRSS11F, TNFRSF10C, TREX1, TUT4, UBE2J2, XIRP1

Column: NIHMS377161-supplement-3.pdf-72-FLJ21820
Genes (35): ADORA3, AKT1, ARHGEF18, AXIN2, BHLHE22, CA6, CCDC57, CHRNA2, DCAF4, DYNLL1, EOLA2, FLCN, FNDC3B, GRM8, HSPB9, KAT7, KDM3A, KIN, LYRM4, MAGEL2, MTHFR, NCK1, NHLRC2, NIPAL3, NUDT12, PHLDA1, PRKCI, PSMD9, PTGDR2, PVALB, SLC25A22, STK38, TTK, TXNL4A, ZNF256

Column: NIHMS377161-supplement-3.pdf-73-KLF11
Genes (37): AACS, ADAM21, AHSP, ANKRD40CL, APBB3, ARHGAP33, CALHM4, CD40LG, CGN, CLEC12A, CLIP1, COL16A1, CXCL17, DDX52, DEFB118, DHX34, DUSP14, FGF12, GATA4, GFRA4, GPM6B, H2BC5, HSPA2, IER3IP1, LIMD2, MPZL1, NEFH, NFAM1, RAB3C, RAC3, RALB, RGL2, SPON1, STAT5A, TAS2R38, UBR1, ZFYVE19

Column: NIHMS377161-supplement-3.pdf-74-TTC13
Genes (38): AP1G1, ARHGEF1, BEND5, BHLHE41, CLDN9, CPEB4, CSAG2, DEGS1, DNAJB8, FANCE, FBXO25, FOXA1, FOXN4, GHR, GLRA2, HMGA1, JRKL, KRTAP6-1, MS4A6A, NAPB, NPFFR2, PCYOX1, PDE8A, PLIN3, RERG, RPS21, SCRN1, SIX5, SLC38A5, SLITRK2, SMAD2, TEX264, TNFAIP2, TPRN, TRIM16, UCK2, UGP2, ZNF184

Column: NIHMS377161-supplement-3.pdf-75-SIX4
Genes (37): ASAP2, BLOC1S6, CALM1, CCL28, CDKN2A, CEP97, DLX4, DNAJC1, EDNRB, EML2, GSTM2, H2AC20, LGALS8, MED17, METTL2B, MUC15, PEX11B, PLSCR2, RARA, RB1, RECK, RFC2, RHBDD1, RNF146, RNF34, RPLP2, SAV1, SFXN5, SH3BGRL2, SLC6A15, STX16, TNNI3, TPI1, TTC19, TTLL7, U2AF1L4, USP30

Column: NIHMS377161-supplement-3.pdf-76-CYP26A1
Genes (38): AP1AR, APOL5, ARPC5, BDH1, CDK14, DND1, EIPR1, ERG, FBXW12, FEN1, GET3, GNG8, GRB10, GRIN1, IQGAP2, MEAF6, MMS22L, NEURL3, NKAP, NSD2, PNPLA5, PRSS16, PTPRA, RNFT2, SELENOW, SH3BGRL3, SNX15, SPATA13, SPATA18, SRP72, TOR1AIP1, TRMT1, TSPAN4, USP16, WNT4, ZNF345, ZNF80, ZYX

Column: NIHMS377161-supplement-3.pdf-77-OSMR
Genes (38): ACTN4, ADGRG2, ANAPC16, ARHGEF1, BCOR, BRAF, BRWD3, CBLL1, CDH24, CDKN1C, CFAP53, COLGALT1, DDB1, DIRAS2, DLL3, FAM3B, FARSA, GDI2, ID1, KCNC4, LRRC14, MAN2B1, MYO1E, NPB, PTGS2, RHOD, RRN3, SKIL, SLC17A7, SLC6A12, STK39, STPG1, TMEM185A, VGLL2, VIPR1, ZFX, ZNF24, ZNF585B

Column: NIHMS377161-supplement-3.pdf-78-S100A9
Genes (37): ATM, B3GALNT2, CXADR, CYP4F11, DDOST, DMRT1, ETV1, FAM50B, HAS3, ISCU, KIN, KREMEN1, LEMD3, MICALL2, MMP12, MRPL58, MRPS35, MSX1, NAAA, NFIX, NLGN2, NOXA1, OSTN, PSME3, RBKS, RGS6, RUFY3, RUNX3, SEC14L4, SLC25A39, SMARCC2, TAMM41, TNIP1, TSPAN13, UBXN10, ZFP1, ZNF248

Column: NIHMS377161-supplement-3.pdf-79-ANGPT4
Genes (38): ABCG4, ADAMTS18, BBX, BHLHE40, BTG4, CCDC120, COL27A1, CRB3, EFNA1, EIF2B3, FCER2, GPHA2, H2AC14, HAPLN2, HINT3, HMGA2, KCNA6, LDHB, MAN1B1, MEGF8, PLPP2, PLPP7, PMP22, RAD54L, SAMD10, SIRT1, SLC10A1, SLC33A2, SPTAN1, SVIL, TEKT2, TGFBR2, TMC2, TUT7, WDR5, XRN1, ZNF112, ZNF221

Column: NIHMS377161-supplement-3.pdf-80-CREBBP
Genes (37): AASDH, ARSF, ATF6B, BORCS5, CBLC, CHCHD10, CNOT4, COL8A1, COPS8, CPZ, CUZD1, DCAKD, DDR1, EN1, EVC2, FKBP7, GDPD3, GOLM2, IBSP, ITPRID2, KPNA3, LBX1, MED23, MGMT, NKX2-5, PAEP, POGZ, RABEPK, RAMP1, SERPINB4, SIGLEC11, SMAD2, STK36, USB1, VDAC2, ZNF614, ZNF667

Column: NIHMS377161-supplement-3.pdf-81-FNDC7
Genes (38): ABTB1, ARHGAP26, B3GNT3, CASP2, CD200, DGCR6L, ESAM, FBXL6, FCRL5, GJA1, HBS1L, HCAR2, KIF2A, MAK, MEMO1, MRRF, MST1R, NAMPT, OR2B6, P2RX5, PKP2, PLEKHJ1, PPP1CC, PSENEN, RAI1, RAI14, RFFL, RRAS, SEMG2, SIX2, SLC39A5, SLC67A1, SRMS, TICRR, UBE2J2, UVRAG, ZDHHC19, ZNF688

Column: NIHMS377161-supplement-3.pdf-82-RASL12
Genes (36): ADAM15, AK8, ALDH1A2, ALPK1, ANXA11, ANXA5, ARMC9, ATG4C, B2M, CEP43, CFAP46, ECHS1, FBXW7, HSPH1, INS, IRF2BPL, JAM2, LAT2, LDB2, LGSN, LYPLA2, MCAM, MCU, NLE1, PCDHB5, PDIA3, RCC1L, SFTPB, STOML2, TAS2R9, TOP2A, TRIM9, TTLL3, ZDHHC19, ZNF454, ZNF611

Column: NIHMS377161-supplement-3.pdf-83-TBCC
Genes (37): ANGEL2, ANXA8, ASB2, BANF2, BHMT2, BMP8B, COL22A1, COQ8B, CXXC4, DZIP3, FASN, GPATCH11, GPR18, HCK, HPSE2, INHBC, ITGBL1, KCNAB3, KCNF1, KRR1, LIX1L, MOB3C, MOCS1, NUP42, PDIA2, PROSER2, PTH1R, RBP7, SCMH1, SFN, SPATA3, SSTR3, TGFB3, TYR, ZMYND10, ZNF420, ZNF441

Column: NIHMS377161-supplement-3.pdf-84-FOSL1
Genes (37): ACSS2, ATG9A, BMP6, BRI3BP, CAPRIN1, CBLL1, CEP250, CORO1C, CRIP2, CYP27A1, EP300, EPHX1, ERBB3, F13A1, F3, FOXP4, LPAR4, LRCH3, MPHOSPH8, MTHFR, NEUROG3, NFKB1, PDE3B, PIEZO2, RBM4, RPL10, SAA1, SLC12A3, SRGAP3, TFEB, TLR1, TUBB2B, TUBB4B, USP44, XPNPEP2, ZFP37, ZKSCAN1

Column: NIHMS377161-supplement-3.pdf-85-TAP1
Genes (37): A2ML1, ANK2, ATF6B, CDH18, CDKN2D, CHEK1, CHSY1, CYTH1, DNAH5, EDIL3, FABP3, FBH1, FBXO24, FBXO28, FKBP3, GABRG1, GJB6, GYG2, INO80B, KCNA3, KCNA4, MAPK8IP1, MED14, MMP8, NDUFC2, PCDHB3, PLAAT2, PTGFR, RTN4R, SERPINB12, TAF4, TASP1, TKFC, UGT2B4, USP6NL, VHL, ZNF224

Column: NIHMS377161-supplement-3.pdf-86-PCDHB1
Genes (40): ADIG, B4GALT3, CDC25B, CHST12, CHSY1, COMMD1, CRMP1, CYSTM1, DIABLO, DUSP15, EMX2, GAS2, GOLPH3, GSTA2, IRAG2, ITGAV, MORN1, MTBP, MTMR3, NOCT, NOS1, NR4A1, NSD1, NUDCD3, OR7C2, PFKFB2, PLEKHH3, PMCH, PPIP5K1, PSPH, SHB, SLC25A12, STAU1, TFIP11, TGIF2LY, TMEM40, TMPRSS11D, TNXB, UPP2, ZNF585A

Column: NIHMS377161-supplement-3.pdf-87-GDF5
Genes (35): ADIPOQ, ARSK, C14orf93, CATSPER1, CCN5, CD22, CES2, CFAP57, CIMAP2, CSE1L, DHH, DUSP18, FANCG, FFAR2, GCA, IER5, KCNS2, LARP6, MAPK8IP1, MASTL, MBD3, MPP2, NTSR1, PCED1B, PDHA1, PPP1R13L, ROMO1, SLC32A1, SLC4A1, SNRPD3, TMEM109, TP73, TRRAP, TSHZ3, ZNF287

Column: NIHMS377161-supplement-3.pdf-88-TRMU
Genes (35): ADPRM, ARMC7, BOK, CD34, CDC42EP5, CIDEC, CXCR4, DNASE2B, EXOSC10, FBXL12, GABRA4, GNAS, GPR68, MAP3K20, MCF2L, MIDEAS, MORF4L1, MTCP1, MUC5B, NUDT21, OR12D3, POFUT3, RAB8A, RBFOX1, RBX1, RNF126, SFTPD, SIGLEC10, SLC25A21, SUSD2, TBC1D8, TSPAN2, VLDLR, XCL2, ZNHIT2

Column: NIHMS377161-supplement-3.pdf-89-CHI3L1
Genes (38): ACKR3, ACTL6A, ADCY2, ASCC3, ASIP, ATP5MF, BANP, BMP8A, C22orf31, CCN4, CPXM2, CYB5D1, DDX17, DIRAS3, DLX2, DRC4, ELOF1, F2RL3, FLNA, FOXD1, GRK3, HERC4, IL11RA, ITPRIP, KL, KMT2C, LOXL2, MS4A4A, NDUFA7, PEX11G, PNOC, RECQL5, SGMS1, TRIM28, VAMP3, VPS18, WDR6, ZFP69B

Column: NIHMS377161-supplement-3.pdf-90-ZP4
Genes (38): APEH, BAG3, CCDC102B, CEL, CKMT1B, CKS2, CORO1A, CPNE2, EML1, FAM9A, FOLR1, GRB7, HAPLN3, HEMK1, HOXA1, LOXL1, LZTR1, MAP6D1, MFAP3, MOCS3, NMRK2, NUBP2, OVOL1, RAB40C, RLN2, RNASEH1, SEMA5A, SGCE, SHCBP1, SLC2A2, SLC2A4RG, SLC2A5, SSX2, STOML3, TMCC1, ZNF160, ZNF169, ZNF25

Column: NIHMS377161-supplement-3.pdf-91-SEC63D1
Genes (37): ADAM2, ADORA2B, ALOX12B, AP1S1, ASIC3, BPNT2, BTNL8, CCK, CDKN1A, CDKN3, CNTN2, CPO, CRABP2, CRY1, DOK2, ESRRG, ETNK2, GNB1, GRTP1, HSPA14, HTT, ICAM4, LCE3C, LIPH, MSX1, MYLK, PRAP1, PRKRA, RAD9A, RPS20, SLC25A51, SLC35E1, SLIT2, TCIM, TMEM126B, TMOD4, ZNF227

Column: NIHMS377161-supplement-3.pdf-92-SRPRB
Genes (38): AFG3L2, AIF1L, AKIRIN2, ALOX12, ANKDD1A, ARFIP2, ARL6IP6, C1orf74, CASP14, CDH24, DAPK3, DNAJB12, EPHA4, ESRRA, ETNK1, FAM111A, FFAR1, FMOD, GATA5, GBE1, GLI4, HAO2, KEAP1, KLF7, NFE2L1, NREP, OR6A2, PAF1, PCDHB7, PTGFRN, RNF185, RPS3A, SPIB, SRCAP, TPSD1, UTF1, ZNF396, ZNF585B

Column: NIHMS377161-supplement-3.pdf-93-ADH5
Genes (38): A1CF, ASIC2, BCL2, BTK, CBX7, CSF3, EDRF1, ELOVL1, ESPL1, FANCF, FNTA, GPR142, H1-5, HIBADH, KCNE1, LGALS7, MAP3K8, MFAP1, MUC5AC, NDUFB9, NLRP11, PAFAH1B2, PCDH15, PEX6, PEX7, PPP6C, RPRD1B, SERINC3, SGCD, SH2B3, SLC2A8, SOX14, SSNA1, STYX, TARBP1, TMEM258, YWHAH, ZNF442

Column: NIHMS377161-supplement-3.pdf-94-FANCF
Genes (39): ANKS3, APOA1, BBS1, C1orf162, C1orf52, C9orf40, CHST10, CYB5R2, DCPS, DDC, DGUOK, ELL3, FOXF2, GLRX, GRAP2, GRPEL1, H2BC15, INKA1, KMT5A, LGALS2, LRRIQ3, MBD1, MSX1, NDUFA13, NOS3, OAT, PCMTD1, PIGB, PRKACA, PYROXD2, RAB10, RAB4A, RNF111, RTL3, SFXN5, SLC17A1, TP73, ZKSCAN3, ZNF497

Column: NIHMS377161-supplement-3.pdf-95-ACADSB
Genes (37): ACY1, ARFRP1, ARMC2, BCL2L13, BLK, BTBD10, CTSW, DIO1, EGFR, GIPR, GZMB, HOXD12, IGFBP7, KLC3, MRPL46, NOL6, OLIG3, PANX3, PECAM1, PPP4R1, PPP5C, PRAMEF2, PRDX2, PSMD4, RSL24D1, SDHB, SLC30A3, SRSF9, TBX4, TIMM13, TRIM74, TWF2, YBX3, ZC3H3, ZNF569, ZNF644, ZP4

Column: NIHMS377161-supplement-3.pdf-96-PREPL
Genes (38): ABCB9, ALAS1, C1QTNF3, CEP97, COPS6, CSAD, DEDD2, DEPDC1B, DOC2A, DTL, FAM156A, GTF2F1, HOOK1, HOXD10, ING4, KIF2C, KLK1, LYVE1, MBTPS1, MICALL1, MICU3, MPDZ, NMUR2, OPCML, OR10A4, PPP1R13L, PTPRR, QRFP, RBM33, RCN3, RLN3, RPL35, RRAS2, RXFP3, SACM1L, SLC3A1, TDG, ZDHHC4

Column: NIHMS377161-supplement-3.pdf-97-RGL2
Genes (36): ADCY9, ARB2A, ARRB2, AUH, C1QB, CNP, CTR9, CYP2S1, ETV3, FBXO15, H4C1, IRX4, ITPR2, KLF4, LCE2C, MAPKAPK2, METTL27, MKRN3, MLH1, NR2E1, PGGT1B, PYGM, SACK1F, SCOC, SGK1, SLC5A1, STX17, TAB3, TCERG1L, THEM4, TIMM8B, TMEM176B, TSPYL4, UBB, ZNF157, ZNF688

Column: NIHMS377161-supplement-3.pdf-98-TERF2
Genes (35): ADGRG1, AK9, AVEN, BBS7, BCAS3, ENTREP3, FLVCR2, HDHD3, HNRNPH1, IL4R, KCNJ15, KLHDC8B, LAIR2, LAMB3, LDHD, LYN, MEF2D, MIP, MUC7, MYCBP2, OLAH, OSBPL10, RASSF6, RHEB, RNASEH1, RPL7, SIDT1, SLC30A5, SMYD4, STAU2, SUGT1, TMCO5A, ULBP2, ZMYM3, ZNF540

Column: NIHMS377161-supplement-3.pdf-99-ENPP5
Genes (38): AHCY, CACNA2D1, CARHSP1, CD96, CEP85, CHFR, FANCC, GAL3ST1, GIP, GPR148, GPSM2, GRIN2B, LIMD1, MAGEL2, MAN2A1, MAN2C1, MRPL23, MUS81, NAGS, NAPEPLD, NLGN3, NR4A2, NSUN3, NSUN5, PAXBP1, POLG2, POMGNT1, POMZP3, POP7, PPIH, QPCTL, RGS10, SAMD7, SNRK, SYNCRIP, TACC1, TAMALIN, TTR

Column: NIHMS377161-supplement-3.pdf-100-APOC3
Genes (37): ANAPC7, BFAR, BUB3, C3, CACNG6, CCNG1, CD200R1, CERS2, CLDN8, DCN, DUSP1, EDN3, GPR153, HSD3B2, HUWE1, IL17F, ILDR1, KIF22, KIF24, MOB4, NTPCR, PIGO, PRSS55, PTGIR, RILP, SEC14L1, SLCO1C1, SMAP1, SUCLG1, TCN2, TCTN2, THBS1, UCHL3, VGF, WNT2B, ZGPAT, ZNF560

Column: NIHMS377161-supplement-3.pdf-101-ZBTB5
Genes (39): ADGRE2, AMD1, ATOH1, CASKIN2, CCDC106, CCR3, CD28, CD44, CDK2, CDK5R1, CGB8, CHPF, CKAP5, CRADD, DZIP1, EIF3A, GPR15LG, IFI30, ITGA10, KRT86, ORC4, PSG2, PWP1, RAB32, RIPK1, SDS, SECISBP2, SPAG8, SPINK4, TM4SF4, TMEM53, TOP1, TP53TG5, TRA2A, UROS, WDR7, WNT16, WT1, ZZZ3

Column: NIHMS377161-supplement-3.pdf-102-GATA5
Genes (37): AGRP, ASF1A, ATP2C1, ATP6V0A2, BUD23, C3orf38, CALCOCO2, CBX6, CDK10, CTNNB1, CYSTM1, DDC, DSC1, EID2, EZR, FAIM, GRB2, GYS2, HSPE1, LINGO2, MIS18BP1, MLLT6, MORC1, NAT1, ODC1, OXCT2, PRTFDC1, QRSL1, RELA, RNF14, SIGLEC9, SIN3A, SPATA6, SPRR3, SYN2, TEF, TSNAXIP1

Column: NIHMS377161-supplement-3.pdf-103-IL6R
Genes (38): ART4, ATP2A2, BKGD, BTG1, CACNA1G, CAPN7, CCDC71, CCNG1, CRISP1, CTBP2, CYP2C19, DDX20, EOLA1, GET4, HLF, HTR3D, IKBKB, INSIG2, ITM2B, IZUMO4, MAP2K6, NCOR1, NEK7, NPTN, PIGM, PRRG2, PTBP2, RB1CC1, RPS20, RRM2B, SLX4, SUSD1, TNKS, USPL1, WFDC1, ZCCHC13, ZDHHC21, ZNF573

Column: NIHMS377161-supplement-3.pdf-104-C11orf9
Genes (38): AKAP3, ATRN, CHST3, CNOT1, CORT, COX5A, DCC, DUSP7, ELOVL6, GNRH2, GTF2B, HOXA6, HSD17B10, HTR1E, ITPR1, KAT2A, KCNV1, KIF5A, KIF9, KRT5, MAML2, MISP, NCKIPSD, PCDHB11, PIGO, PLA2G6, PPARA, PRR3, PRUNE1, RAB31, RITA1, SLAMF8, SLC17A6, ST3GAL6, TACR3, TAF6, UGT2B4, VTI1B

Column: NIHMS377161-supplement-3.pdf-105-DCLRE1A
Genes (35): AHCYL1, ANXA7, APOBEC3G, ARAF, CEP57, CLN5, ERVFRD-1, ETV7, GARIN6, GPSM1, HELZ2, HSP90AA1, IL4I1, IL7R, KCTD20, KIAA2013, KRTAP19-3, LYPD2, MIGA2, MMP24, NAP1L2, NRROS, PAGE1, PDE6C, PNKP, PRPF8, RELL2, RENBP, RPL10A, SCP2, SGSM3, SLC39A8, YIPF5, ZNF136, ZNF558

Column: NIHMS377161-supplement-3.pdf-106-HOXA4
Genes (36): ADCY3, ADI1, ADRA2C, AP1B1, ASPH, ATP1B4, ATRNL1, BTAF1, CACNA2D2, CCDC24, CCKAR, COL4A3, CTXN1, EMD, ETFB, FBLN1, GJB1, GSTA3, HLA-DQB2, KLK5, LCP1, LMNA, MRPL3, MS4A6A, NEUROG1, NUDT2, PMS2, PSMA2, SEMA3G, TIMM10B, TMEM125, TPD52, TXNDC12, VPS53, WWP2, ZBTB14

Column: NIHMS377161-supplement-3.pdf-107-BGLAP
Genes (40): ADCY9, ATP5F1A, CD86, CLEC3A, COA8, CYBB, DDT, DNAJC28, EFNB1, FBXL19, FCGR3A, GLRX5, GPATCH2L, GPS1, MRPL47, MYLK, NIP7, NME1, NODAL, OGT, P2RY2, PLA2R1, PMM1, PMVK, PPP1CC, PPP2R1A, PRRC2C, PSMD1, RCN3, RDH12, SBNO1, SHANK2, SLC25A31, ST8SIA4, STAP1, TOX2, TP73, ZNF501, ZNF541, ZNF83

Column: NIHMS377161-supplement-3.pdf-108-CBX4
Genes (35): AARSD1, ABCG4, ANO7, BPIFB1, C12orf43, CFAP52, COPS4, CRIP1, CTRL, CYP7B1, E2F7, H2BC11, ITGAL, KCNE2, KCTD4, LYL1, NACA, NDUFA5, NMNAT1, PAICS, POLR2E, PSMB3, RBM6, RET, RNF25, RPL3, RPL36AL, SGCD, SNX1, ST6GAL2, ST6GALNAC4, STIMATE, TESMIN, TNF, UBE2H

Column: NIHMS377161-supplement-3.pdf-109-FAT2
Genes (38): ACBD5, ADGRG6, ANKRD10, ANKRD45, ARFGAP2, CBR3, CCN1, CDK2AP1, CLDN5, CTSE, DEPP1, DST, ENTPD1, FAM171A1, FETUB, GAL, GDAP1L1, GHRH, GNAS, GTSF1, KLHL12, NDUFAB1, OTUD6B, PDSS2, PFN4, PRDM15, RHOBTB2, SCOC, SDHD, SFXN4, ST6GALNAC6, TBK1, TMEM255A, TREML1, TUFM, VWC2, WLS, WT1

Column: NIHMS377161-supplement-3.pdf-110-HSD17B7
Genes (39): ABHD14A, ANGPTL7, C2, CLK2, CLOCK, EPDR1, ETS2, FBXO11, FOXC1, GSK3A, IL20RA, KLHL34, KRT26, MBTPS1, MED14, MGMT, MLST8, NOC2L, NOS2, PDILT, PDK4, PPP2R5B, PPP3R1, PTPN2, SASH3, SELENOP, SLC25A14, SLC26A4, SLC35H1, SLC6A2, SMO, SNRPC, SPRR1A, STMN1, THOC5, TMEM106A, USP44, ZC3H11A, ZNF354C

Column: NIHMS377161-supplement-3.pdf-111-FZR1
Genes (36): ARCN1, ATXN1, CA4, CAMP, CCNC, CIAO1, CRYBB1, DBF4, DCDC2, DCHS2, EIF4G1, ELF4, FAM13A, FOXH1, FTHL17, GALR1, GGT6, GRM7, INO80C, KLF14, PPP1R10, PPP1R36, PRB2, PRKCG, PTCD2, PTPRT, RPL26, RPL39, SH3GLB1, SLC10A7, SLC9A2, SYNE3, TFCP2, UCN, VCAN, ZFP64

Column: NIHMS377161-supplement-3.pdf-112-MAGEE1
Genes (38): AEN, ALG8, ALX4, ANOS1, AQP1, AUP1, CACNA2D2, CD1B, CDH7, CDKN1C, CFAP68, CLUL1, CNIH4, CSF1R, CX3CR1, CXCL5, FCGR3B, HLA-DOB, LIN37, MOV10, MT1H, MYO6, ODAM, P2RY4, PCNA, PROCA1, REL, SEC62, SEMA5B, SEMG1, SERTAD2, SLC2A13, SPATA12, SPINK1, THAP12, UGT2B7, VEGFD, ZNF703

Column: NIHMS377161-supplement-3.pdf-113-SLC35F2
Genes (37): ABCA4, ADAMTSL5, ADRB1, BEST4, CCNJ, CELA3B, CFHR4, CHRNA3, CNGA2, CRISP2, DIP2C, FKBP1A, FN3K, GAD2, GPR150, HDAC10, HEBP1, HOXB4, JADE2, KRT36, LMBRD1, LY6H, NHEJ1, PENK, RNF182, RSPH9, SEMA3F, SGCA, SIAH2, SINHCAF, THSD4, TRAPPC6B, UAP1L1, UQCR11, VAV2, WDFY3, XCL1

Column: NIHMS377161-supplement-3.pdf-114-SQLE
Genes (32): ADIPOQ, ARL6IP5, AVPR1B, BRCA1, BRD3, CDH22, DCAF10, DIO3, ENDOG, EXTL1, GPR21, LDLRAD4, MAN1C1, MUCL3, NAA25, NEGR1, OR7A17, OSTM1, PAGE4, PNPLA4, PPARG, PTPA, RABL2B, SLC49A4, SPAG17, SPRTN, TBC1D10A, TFPT, TSC1, UBXN2A, VILL, ZBTB16

Column: NIHMS377161-supplement-3.pdf-115-C16orf53
Genes (39): ABL2, ACTN3, CAV1, CDKN2B, DMTN, EXOSC7, GALNT2, GPC2, GSS, GUF1, GZMK, H1-5, HEXIM1, IGSF8, KCNMA1, KDM6A, LOXL4, LRRC42, LRRN2, LY6E, NELFE, OPHN1, PDGFRL, PITHD1, PKIA, PSD2, RAD51, RDH10, RIT2, RRM1, SAMD11, SLC1A1, SMAP2, SNCAIP, SPTSSB, TFEC, TMEM131L, TMEM42, VTN

Column: NIHMS377161-supplement-3.pdf-116-ATG16L1
Genes (35): ABCB4, ACTRT2, ATP4A, CACNG3, CCND1, CDC16, CFAP70, CLPX, DTX3L, ESX1, GADD45A, GEMIN5, GPR161, HARS2, HAS2, HSD11B1, KCNQ1, MLXIP, NAGA, NRAP, NTF3, OR12D2, PAFAH2, PHLDA2, PODXL2, PRRX2, PTEN, RBFA, RCVRN, SLC67A1, TIMM17B, TMEM38B, UBA5, WDR37, ZBED3

Column: NIHMS377161-supplement-3.pdf-117-TXNDC13
Genes (34): AR, AUP1, CHRM2, CIMAP3, DEFA5, DPEP2, ERC2, GFOD1, GSDME, INMT, KLK15, MICA, PNPLA5, POLA2, POU6F2, PRPSAP2, PRRC2A, PTGDR2, RAB11FIP4, RAD18, RTCA, RUNX3, S1PR2, SERPINF2, SLA2, SNCAIP, STAT5B, STEAP3, STMN3, TIPE1, TXLNG, UPF2, UTP4, VCAM1

Column: NIHMS377161-supplement-3.pdf-118-RNF43
Genes (38): ANTXR1, CD79A, CHRNA7, CHRNB1, CLEC4G, COA4, CSPG5, DCLRE1C, FCF1, GLUD1, GPR21, IGFBP3, ITGB2, LAMA5, LETM1, LRFN5, METTL1, MSRA, NLRC5, PBX3, PCDH12, PCMTD2, PLEKHG5, PPP1R11, PRG4, SF3B6, SH3BP1, SMURF2, SOCS2, SPDYA, TAS2R60, TCP1, TFF3, TIAM1, TIMM44, TSKU, ZFP28, ZFTRAF1

Column: NIHMS377161-supplement-3.pdf-119-CCHCR1
Genes (38): ADAMTSL4, AGAP1, AP3S2, ARF6, CA12, CRHR1, DMXL1, DOCK9, DTNA, EIF1B, EXTL2, FAM13A, FHIT, FNDC3B, HLTF, HS1BP3, KCNN4, LHFPL2, MAP4, MX2, NAP1L4, NOXA1, PABPN1, PPM1J, PTBP3, PURG, RIOX2, RTN2, SACM1L, SPINT1, SPRING1, SULF1, TCEANC2, YIPF2, YME1L1, ZFP3, ZNF239, ZNF337

Column: NIHMS377161-supplement-3.pdf-120-CHST7
Genes (39): ADCY2, AGTR1, ALG3, AMELX, CAPG, CDKN1B, CYP26B1, CYP27B1, DIMT1, EFNB1, ERCC2, GATB, HDLBP, IDUA, IGSF1, KLF2, KMT2A, MAP4K2, MRPL34, MRPL4, MTERF4, MYOCD, NEUROG1, PABPC5, PI15, PLEK, PPARGC1A, PPY, PSMB5, PTPN9, RFX5, RWDD2A, SFXN3, SPG7, TBC1D3, TNFSF14, VAMP1, ZC3H11A, ZKSCAN3

Column: NIHMS377161-supplement-3.pdf-121-RASGEF1C
Genes (38): ARFGEF1, BGN, CAND1, CFL1, CHRNA2, CLU, CRHR2, DNTTIP1, E2F5, EFEMP2, EREG, FAM120C, FMNL1, FOXP3, GSTP1, HUS1B, KDM5C, MAGEA10, MYDGF, MYOT, NR2F2, NTS, PCBD1, PPP1R9A, PRSS2, PTCH2, PTPN6, PTS, RABGGTB, RIC8B, RIPOR1, RTL8C, RUNX1, SLC25A11, SLC66A3, THRAP3, TMC6, ZNF503

Column: NIHMS377161-supplement-3.pdf-122-PLSCR4
Genes (37): ALX4, BNIP1, BRI3BP, CBL, CD300E, CTSD, CYP1A2, FAABTP, FTMT, GPR25, GSTM5, HELB, INSL5, KCNIP2, KMT5C, MCCC1, MPO, MRPL12, OCIAD2, PARP1, PFDN2, POMT1, PPP1R14D, RFX3, RNF186, SLC26A3, SLC52A3, SLC6A20, SPTBN2, SYDE1, TEK, TINCR, TRIM51, TSPAN1, UNKL, WNT7A, ZNF142

Column: NIHMS377161-supplement-3.pdf-123-NOL11
Genes (36): ABLIM3, ACP2, ACVR1C, ADK, AR, ATAD3A, ATP5MJ, B4GALT4, CDC7, CEP68, DMD, EGFL7, EIF4A1, ELL2, ELP3, ETV4, FAH, FLRT1, FNDC11, FRAT1, GANC, HOXC8, LAP3, MAP1LC3B, NLRP5, NSUN6, POLG, RGS13, RMDN3, SLC6A4, SNCB, SPATS1, SRSF4, TRIM16, UGDH, ZRSR2

Column: NIHMS377161-supplement-3.pdf-124-MS4A6E
Genes (38): ABLIM1, ADAP2, APBB1, CAPN1, DCTD, DDX23, DDX56, EBF1, ENG, FHL3, FIGNL1, FKBPL, FOXO1, GHRHR, GPR107, H4C16, IMPDH1, ITGB5, MAG, MAGEA8, MOV10L1, OR2V2, PDE6B, PGF, PHF21B, PTPRU, RAE1, RHOA, RIC8A, SAMD12, SLC5A8, SNCG, TMED1, TMEM45B, TRIB3, TTC9C, TUT7, ZIC1

Column: NIHMS377161-supplement-3.pdf-125-NOL9
Genes (38): CD2BP2, CDC27, CHAC1, CTSF, DKKL1, ELF2, EVI2B, FBXW10, FOXA3, FOXH1, GTF2H2, GYG2, HIGD1A, HK3, IFNB1, IMPDH1, KCNJ10, KLC4, LRFN4, MAB21L1, MAEA, MEIS1, MTCL1, OR7A17, P2RY12, PFKL, PTPRN2, RBM18, SKAP1, SP100, STIP1, SUPT3H, SUPV3L1, TAGAP, TCEAL7, UCN2, UGCG, XYLT2

Column: NIHMS377161-supplement-3.pdf-126-CASP8
Genes (39): ACTL7B, ADAM22, ADAT1, ANXA4, C1orf21, CCND1, COL21A1, CUX1, FZD1, GGCT, GH2, GTF2IRD1, H2AC12, H4C6, HCRT, HIP1, HNRNPDL, LIMK1, LPCAT3, LSM7, LZTR1, MAGEB4, MAGEE2, MED30, MRPS15, NPY, NSRP1, PPARGC1A, RETNLB, RHOT2, RPLP0, RPP30, SDSL, SGSH, SLC29A4, SYT11, TOMM20, WNT10B, ZDHHC3

Column: NIHMS377161-supplement-3.pdf-127-MGC42630
Genes (36): AQP8, CARD14, CASQ2, CCND1, CD48, CELA2A, CHERP, CNTN6, CREB3, DAP3, DEK, DLC1, ERF, ETV7, GLRA2, KCNJ1, KCNJ11, MRPS21, NRIP2, ORC4, PDCD7, PGM1, PRAME, RFC5, RPF2, SLC75A1, SLC8A3, SPMIP6, SSU72, THG1L, UCP2, WRNIP1, WT1, ZNF205, ZNF560, ZW10

Column: NIHMS377161-supplement-3.pdf-128-CLCN6
Genes (37): BNIP3L, BORCS6, CCDC178, CYTH4, DCT, EGR1, FCAR, FECH, FOXP2, GK, GSTP1, IPMK, KLK14, KRTDAP, KSR1, LCE5A, LDLR, LILRB2, MTDH, NCS1, NDUFAF7, NR4A1, NTHL1, RGL4, RNGTT, RPSA, SLC39A14, SLC39A2, STARD7, STRAP, SYN1, TAGAP, TIMP3, WARS2, ZNF165, ZNF177, ZNF202

Column: NIHMS377161-supplement-3.pdf-129-IRX5
Genes (37): AACS, ABCA1, ABCB4, ADARB2, ADNP, ANXA5, ARMC8, BBS7, CNOT10, DNAJC18, EXD2, FABP1, FANCD2OS, FANCG, FBXW7, GALM, GSDMC, INTS13, KDSR, KHDC4, KLHL11, KLK13, LMTK1, MAPK3, MYL4, PIGL, PSMD8, RBBP5, RND2, RPE, SEMA4G, SLC25A32, SLC2A4RG, STX6, TIGAR, TIMP3, ZNF273

Column: NIHMS377161-supplement-3.pdf-130-MGC33486
Genes (38): APOB, CALML4, CCDC185, CCDC32, CCDC85B, CERS4, CIROZ, CYP4F2, EIF1AX, HAP1, HSPB9, HYAL4, IFIT5, IRX5, JAG2, LAMB2, LEF1, MDFI, NDEL1, PITPNB, PTPRG, PYCARD, RIMS2, RTEL1, SCN7A, SCRG1, SPARCL1, SPRYD7, STXBP5, SYNC, TBCD, TCEANC2, TNFRSF14, TNFSF14, UTP20, ZC3H10, ZNF317, ZPBP2

Column: NIHMS377161-supplement-3.pdf-131-FLJ45202
Genes (37): ALS2CL, ARHGEF10L, BCL7B, CCZ1B, CSMD2, DEPTOR, DIRAS3, EMG1, FPR1, GIT1, HCAR3, HSF2, KCNJ6, KCNS2, KLHL41, LOXL2, LPCAT1, NFASC, OR6A2, PFDN5, PGRMC1, PNMA3, PPIC, PRAMEF1, RBM15, RNF141, STAT2, STOML3, SYT6, TACR3, TIGD6, TM9SF1, TMBIM6, TMEM51, WDR31, WDR45B, ZDHHC15

Column: NIHMS377161-supplement-3.pdf-132-MICB
Genes (36): ABHD6, ABITRAM, AFG2A, AKAP13, ALPI, CCNG2, CD164L2, CDCA7, CILK1, CLPTM1, CLTA, COPS7B, CYB5B, DCC, ENPP1, FAM163A, H3C7, ICA1, IL33, KCNE5, KCNQ1, NOG, PIGX, PRKAB1, PRKCB, PRSS3, RNF41, RWDD2B, SLC10A7, SNAI1, SNRPB, TEX261, TLR4, TRIM69, TRIP10, ZNF408

Column: NIHMS377161-supplement-3.pdf-133-C8orf36
Genes (36): ABI2, ACADM, ADAMTSL5, ATP6V0C, AURKA, BCL10, BCL7A, BMS1, BOD1L1, CADM4, CDC42EP3, CKS2, DBNDD2, DDX19A, DGCR6, DMWD, FUT6, GDF2, GOSR2, GTF3C6, H4C2, HDAC11, IVL, KCNIP3, NHERF4, NUDCD3, P2RX6, RYR1, SLC51A, SLC7A9, SULT4A1, TM4SF19, TMPRSS11A, UTP14C, ZNF143, ZNF689

Column: NIHMS377161-supplement-3.pdf-134-GNB3
Genes (36): CAMK4, CR2, CRTC1, CTNNAL1, E2F4, EPHX3, EPN2, FTSJ1, HIPK3, MED12, MINDY3, NAALAD2, NOA1, NOTCH2, NXNL2, PLEKHF1, PNPLA4, PPP1R8, PRKAA2, RGS9, RNF121, RUFY1, SERPINA12, SGTA, SNRNP70, SRC, ST8SIA2, STAP2, TFDP1, TRA2A, TSKS, TUB, UGT3A1, VCL, VEGFB, ZNF667

Column: NIHMS377161-supplement-3.pdf-135-ST6GALNAC6
Genes (38): AADAC, ABCB10, BID, C1S, CCL26, CDKN1C, CEP85L, CHST4, CPEB2, DPCD, FXR2, GALNT6, GNAS, H1-3, KMT2E, LCORL, LMTK2, LSM8, MAEA, MAPK1, MFN2, MYO5A, NOL3, OTUD4, PITX2, PSMA1, RAB3D, REN, SLC2A14, SP140, TM4SF19, TOM1, TXNDC2, VAC14, VLDLR, ZBTB14, ZFHX3, ZNF681

Column: NIHMS377161-supplement-3.pdf-136-C3orf52
Genes (35): ARMCX6, ARR3, ARRDC4, C1QTNF4, CD69, CPLANE2, CSNK1A1, DPH5, GALNT12, GMFG, HOXC12, KCNG3, KISS1, LIMK1, METTL2B, MOG, MOV10, NMRK1, NSMCE4A, NUP93, OFD1, PCED1B, PHF5A, PLPPR4, PRRX1, PRXL2B, RIPK2, RPS13, SETD3, TENT2, TIGD1, TIMM44, UCHL5, ZFYVE16, ZNF394

Column: NIHMS377161-supplement-3.pdf-137-ARPP-21
Genes (38): ACR, APOD, ASB11, C1orf52, C4BPB, CALU, CAVIN3, CCDC183, CDH7, CHRNA1, CIB1, CRISPLD1, CRYGC, CXCL3, FCER1G, GABBR1, GPD1L, HYI, IGFBP1, LIN7A, LRRTM3, MOS, OPTC, PER2, PFDN2, PPP6R3, PSMD2, RET, RNASEH2A, SCFD1, SEC63, SLC10A1, SLC39A2, TNFRSF10C, TUBGCP2, UBXN4, VAMP8, ZNF117

Column: NIHMS377161-supplement-3.pdf-138-DKFZp434B1231
Genes (39): AFG2B, AHCY, ARNT, ARSF, BPGM, C11orf52, CCRL2, CERK, CIDEC, DAB2IP, DR1, EMC1, FAR2, FBXO36, FGD4, GEMIN8, KCNC4, LARGE1, LYSMD2, MAN1C1, MAP2K3, MEPE, NOSIP, OR3A3, P4HA3, PDLIM2, PML, PPME1, PRKAR2A, RAB34, RAMAC, SLC12A9, SLC20A1, SLC30A2, TNRC6A, TRIM28, TUBE1, UBE2L6, USP13

Column: NIHMS377161-supplement-3.pdf-139-CCL22
Genes (33): ACTR1B, ATP5MK, C6orf47, CAMLG, CDC40, CYP4F12, DUSP2, EI24, EMC4, GALNT1, GALNT14, GP1BB, IL4R, LATS2, LDHC, MLF1, NLGN1, ODC1, PARPBP, PDK1, PHKG1, PPP1R15B, SAMD7, SAMM50, SDF2L1, SEMA3A, SLC31A2, SLC5A8, SNX18, SUCNR1, SYT2, TEKT4, WNT10A

Column: NIHMS377161-supplement-3.pdf-140-MYH7
Genes (40): ARL6, B4GALNT3, B4GALT1, CBX5, CCDC62, CCL16, CCPG1, CDKN1A, CEP41, CGNL1, COLEC10, DGAT2L6, DLST, EGLN3, ELOC, FRMD4A, GAB1, GCSAML, HTR2C, INTS12, KCNJ10, KCNK3, KIF23, LUC7L3, NCKAP1, OR2W1, PMPCB, PODXL2, PPM1B, PPP1R14A, PTPRCAP, RASA4, RMDN2, SCT, SFRP2, SNRPF, STAT5B, THAP10, TKTL2, WDR89

Column: NIHMS377161-supplement-3.pdf-141-NGFRAP1
Genes (40): AR, ATP13A4, ATP4B, C6orf118, CACNG1, CCR6, CDH6, CIZ1, CKB, CLPB, CR1, DDX42, DEFB106A, ECI1, EFNA3, ELN, FABP7, FYTTD1, GNAI1, GSN, HS1BP3, IL17RA, LY6D, MARK4, MED1, MTMR2, MTNAP1, PIAS3, RAB33B, REG1A, RPS6KA6, SERPINA10, SLITRK4, ST7L, SYK, TRAM1L1, TRPV3, VPS28, ZER1, ZNF641
